Paper: PMC6444640
Gene lists read by software from the paper's tables and supplementary files (Rummagene). Names were converted to human gene symbols, whatever the organism studied; row order is not kept.

Column: 12864_2019_Article_5496.nxml--ENSEMBL_ID; 12864_2019_Article_5496.nxml--Gene_symbol
Caption: 30 genes reported by edgeR and DESeq2 are shown in the Tables 4 and **5**  The top 30 genes with differential expression reported using DESeq2 methodBEST4OTOP2KRT80CA7CDH3ETV4ESM1CEMIPCOL11A1FOXQ1WNT2CLDN1INHBACA1CST1SPIBGRIN2DGUCA2BCLEC3BTMIGD1AQP8GCNT2CLCA4CPNE7LINC02418COL10A1MMP7AJUBAPKIBMTHFD1L
Genes (9): CDH3, ETV4, AQP8, CA1, CLCA4, MTHFD1L, CLEC3B, TMIGD1, PKIB
